Paper: PMC9378687
Gene lists read by software from the paper's tables and supplementary files (Rummagene). Names were converted to human gene symbols, whatever the organism studied; row order is not kept.

Column: 41389_2022_424_MOESM3_ESM.docx-0-Target_gene
Caption: primers according to the instruction. PCR primer sequences used are listed in Supplementary Table **S2**  Table S2
Genes (47): NAGLU HEXA ATG3 ATG12 ARSB CTSB TFE3 ULK1 GNS CTSA LAMP2 ATG5 SCPEP1 BECN1 ACTB ATG16L1 GBA1 MITF SGSH ATP6V1H TFEB GLA MAP1LC3A ATG4B TFEC GALNS LAMP1 TPP1 CTSD CTSF ATG10 PIP4P1 HPSE ATG14 ATG4A PIK3C3 NEU1 PSAP ARSA ATG7 RB1CC1 CLCN7 ATP6V0E1 ATG13 AGA UVRAG MCOLN1

Column: 41389_2022_424_MOESM4_ESM.docx-0-Antigen
Caption: The primary antibodies and secondary antibodies for western blot was listed in Supplementary Table **S3**  Table S3
Genes (7): TFE3 MAP1LC3A HPSE GAPDH BECN1 TFEB LAMP2
